Source: Rummagene, which extracts columns of genes from supplementary tables. Genes are given as human symbols even where the study used another organism, and not in the table's order.

Genes (374): MYH3, FAM167A, SOX8, PAG1, TTN, RALGAPA2, PHYHD1, LPAR1, RGS16, XIRP1, STEAP4, MAMDC2, ACSM5, TMCC3, CARNS1, TMEM38A, FAXDC2, ZNF711, LRP4, CSF1, RTKN, POSTN, JPH2, CD248, FAR2, CCN2, PTGIS, UNC5B, STYXL2, BAALC, MRPL23, SLN, HOXC10, ASS1, MAPK15, TXLNB, PTGDS, SBSPON, NES, CCDC68, TNNC1, PDK4, AOX1, EVI2A, SBK2, BCAM, ATP2A1, HTRA3, MYMK, CENPV, CASQ2, MUSK, IL34, GUCY1B1, SGCD, LMOD3, TXN, CLDN11, TMEM220, PRKAG3, SGCA, ITGA7, FAM178B, CHI3L1, CAV3, C14orf132, IFI44, MLKL, PLEKHA6, HOXA7, CHD7, DCLK1, HLA-A, NEB, TNNT3, RGS7, CTHRC1, PKNOX2, LRRC8B, KIAA1755, NCAM1, SAMD5, PIK3IP1, SERPINF1, ADGRL2, F13A1, PDE5A, NPTX2, COX6A2, KCNJ2, AMPH, CCDC8, PTPRU, DLL1, PPFIA4, POPDC1, JAM2, MEOX2, ANK1, PDE3A, TRIM72, ZIC1, BMF, FRMD4B, HLA-B, SQOR, BASP1, CHRNA1, CHSY3, DENND2B, TLR2, NAAA, MYL4, VGLL2, HJV, SH2D6, TNK2, ISLR, SLC7A11, RAPSN, LBH, ZSWIM4, TNS3, LAMA5, SPON2, CHRNB1, WNT9A, FAM13C, GBP2, HS6ST2, GHR, TNFRSF10A, PURB, GATA2, THEMIS2, MAP1LC3C, LAMB3, HOXC8, KBTBD11, FABP4, NQO1, ZBTB18, P2RX6, CLDN5, BOC, TPPP3, RRAD, RYR1, STAC3, ADORA1, MYOG, HSD17B8, KCNK2, FAM174B, GATM, AR, SEMA4C, TNFSF15, PGF, CBR1, UNC45B, ATP1A2, RNF122, ALPK3, CCNG2, MSX2, SYNPO2, NLGN1, KCNQ4, PTX3, EYA4, SPESP1, EFEMP1, HRC, LAMA1, NID2, NR3C2, DAAM2, CSDC2, KLHL41, MYO1D, MYBPC2, HEPH, ANKRD29, ARHGEF6, STAT1, PEAR1, OAS1, SELENOP, SYNPO2L, SEL1L3, LARGE1, WNK4, RBM24, SLC6A6, HSPB3, DOK3, ANKRD10, PCDHGB7, SH2D5, GK5, TNNI2, PER2, PDGFA, ZNF608, HEYL, MYH8, SHF, VCAM1, KRT8, FNDC5, NPR3, SYTL3, TGIF2, ACOT11, HTRA1, SRPK3, DOK7, NXN, FRMD3, PDGFB, SMPX, TMT1B, HEY1, MYL11, MSI2, VASH1, FMNL1, MYBPH, MYOD1, NLRP1, CHRNG, ITGA10, ZNF521, MYO18B, CAVIN4, SRL, CKM, MTSS2, COL14A1, COL11A1, TMEFF2, ARL10, CTSF, ARRB1, PRSS12, INPP4B, ENO3, SIX2, H6PD, ACTN2, APCDD1, TNNI1, CACNA1S, SEMA6B, RAB15, IGFBPL1, ACTC1, RIPOR3, SERPINA5, TAS1R1, APOE, WNT5A, AHDC1, PTPRE, CCDC3, IGDCC4, ZNF556, MYL1, MYH7, SALL2, TOX, ADAMTS14, HOXB8, SH2B2, MYCL, RNF212, TENM3, CD82, GPC2, PADI2, PBXIP1, LCNL1, SHISA9, HOXB3, DUSP4, TNNT2, HOXB7, EVA1C, GFRA1, C6orf132, KCNJ12, RANBP17, RTN2, TNFAIP2, EGLN3, FIGN, CD55, AGPAT5, OLFML2A, NUDT14, CARMIL1, LSP1, CORO6, SEPTIN5, CHRND, ACTA1, SMOC1, PLA2G4A, MAP3K14, B3GNT5, FMN1, FAM110B, COLEC12, ARPP21, COL15A1, MTSS1, NPNT, GPC6, SERPINB2, CYP27A1, GFPT2, MMP2, HOXC11, ULK1, GALNT3, PRRX2, CSGALNACT1, CDH15, LDB3, CDK5R1, BCL2L11, RASSF4, FMO1, GADD45G, EN2, PENK, HOXC6, FABP3, USP2, FBLN7, ITGB6, TXNRD1, MANSC1, EMP2, TMEM169, KIF13B, ZNF555, MYOM3, MEGF10, PTGS2, AUTS2, CD40, ST8SIA2, KITLG, RBFOX1, HOXC4, KIAA1549, DES, TCEA3, SCN4A, TTC9, GLI2, PTS, MEF2C, DMPK, RUNX2, SYTL2, TRNP1, SKP2, IP6K3, ADGRA3, SMYD1, FOXE1
Column: elife-75521-supp1.xlsx-Table_S7-ENSEMBL_gene_id
Caption: plot illustrates the presence of a substantial number of significantly dysregulated genes (Figure 1b, **Supplementary file 1-1**)  Includes 9 tables detailing the bioinformatics analyses.1–1: Genes significantly dysregulated in Dmdmdx vs. WT primary myoblasts. From left to right, columns show ENSEMBL gene id, gene symbol, log2 fold change between Dmdmdx and WT primary myoblasts, adjusted p-value as output by DESeq2, average FPKM for Dmdmdx and WT groups. Genes are ordered from most downregulated to most upregulated. 1–2: Tabulation of genes significantly dysregulated in Dmdmdx-βgeo vs. WT primary myoblasts. From left to right, columns show ENSEMBL gene id, gene symbol, log2 fold change between Dmdmdx-βgeo and WT primary myoblasts, adjusted p-value as output by DESeq2, average FPKM for Dmdmdx-βgeo and WT groups. Genes are ordered from most downregulated to most upregulated. 1–3: GO categories significantly enriched in the downregulated gene lists from primary Dmdmdx vs. WT and Dmdmd-βgeo vs. WT. Columns A and D show the GO category ID, columns B and E show GO category description and columns C and F show adjusted p-value for GO categories enriched in the significantly downregulated genes in primary Dmdmdx and Dmdmdx-βgeo myoblasts, respectively. GO categories are ordered from the lowest (top) to the highest (bottom) p-value for each analysis and GO categories significantly enriched in both analyses are highlighted in red. 1–4: Genes significantly dysregulated in SC5 (dystrophic) vs. IMO (WT) myoblast cell line. From left to right, columns show ENSEMBL gene id, gene symbol, log2 fold change between SC5 and IMO primary myoblasts, adjusted p-value as outputted by DESeq2, average FPKM for SC5 and IMO groups. Genes are ordered from most downregulated to most upregulated. 1–5: GO categories significantly enriched in the downregulated gene lists from primary Dmdmdx vs. WT and SC5 vs. IMO cell lines. Columns A and D show the GO category ID, columns B and E show GO description and columns C and F show adjusted p-value for GO categories enriched in the significantly downregulated genes in SC5 myoblast cell line and primary Dmdmdx myoblasts, respectively. GO categories are ordered from the lowest (top) to the highest (bottom) p-value for each analysis and GO categories significantly enriched in both analyses are highlighted in red. 1–6: Genes significantly dysregulated in DMD vs. healthy primary human myoblasts. From left to right, columns show ENSEMBL gene id, gene symbol, log2 fold change between DMD and healthy human primary myoblasts, adjusted p-value as outputted by DESeq2, average FPKM for human DMD and health groups. Genes are ordered from most downregulated to most upregulated. 1–7: GO categories significantly enriched in the downregulated gene lists from dystrophic vs. WT human primary myoblasts and Dmdmdx vs. WT mouse primary myoblasts. Columns A and D show GO category ID, columns B and E show GO category description and columns C and F show adjust [...]

Genes (372): TXNRD1, PLA2G4A, PDE5A, LBH, LCNL1, BMF, RIPOR3, CTHRC1, RGS16, RGS7, PGF, MYH3, MSX2, GALNT3, CSDC2, HSD17B8, KBTBD11, POPDC1, HJV, FRMD3, MTSS1, TMEM220, HOXB3, CLDN11, CCN2, SYNPO2L, HOXC8, ZNF608, PRKAG3, PDE3A, GPC2, GFRA1, EVA1C, TXLNB, VCAM1, ACOT11, HRC, CCDC3, AHDC1, CENPV, STAT1, SEMA4C, EN2, PHYHD1, HOXC10, B3GNT5, CHRND, MSI2, SCN4A, CHD7, GADD45G, SHISA9, HLA-A, COX6A2, ARPP21, DAAM2, CARMIL1, SEL1L3, ADGRA3, KIAA1549, JAM2, TRNP1, FOXE1, FRMD4B, TNNT2, CCDC39, TENM3, GPC6, IL34, ZNF556, COL15A1, TMCC3, ANKRD29, SLN, JPH2, LPAR1, PTS, MAP1LC3C, SERPINB2, CAV3, KCNJ12, TCEA3, RTN2, CD40, CSGALNACT1, RASSF4, DENND2B, IFI44, ITGB6, CTSF, BCL2L11, HEPH, MYBPH, MEF2C, TLR2, NCAM1, CHRNB1, WNT9A, SQOR, PRSS12, CD82, AGPAT5, CHRNA1, ST8SIA2, CDK5R1, SEMA6B, LSP1, ASS1, DUSP4, CBR1, HEYL, ANKRD10, FIGN, ADAMTS14, FMN1, OAS1, NXN, C6orf132, CHSY3, PEAR1, MAPK15, ATP2A1, NEB, CCDC68, HOXB8, MUSK, TNFAIP2, SYNPO2, TNNT3, FMNL1, EYA4, SH2B2, ACTC1, IP6K3, EVI2A, CAVIN4, FAM13C, LRP4, UNC5B, HOXC6, DES, CYP27A1, ADGRL2, KITLG, DMPK, ACTA1, FAM167A, RTKN, SGCA, SELENOP, BCAM, ZBTB18, GATM, SYTL3, PCDHGB7, CARNS1, MANSC1, NAAA, MEGF10, RYR1, ANK1, CD248, ACTN2, GFPT2, C14orf132, NID2, BASP1, PIK3IP1, EFEMP1, LRRC8B, RNF122, CHI3L1, MYL1, VGLL2, NLGN1, RNF212, AMPH, NES, ULK1, PTGIS, FAR2, APOE, HSPB3, ATP1A2, UNC45B, FBLN7, AUTS2, MYL11, PDGFA, SAMD5, NPTX2, RALGAPA2, PDGFB, KRT8, LAMA5, HOXA7, CD55, ZNF711, CASQ2, WNK4, PTX3, PADI2, KIAA1755, MYH7, TNNI2, MTSS2, DOK3, KCNJ2, GATA2, GK5, GBP2, RAPSN, TMEM169, H6PD, DCLK1, AR, FABP3, KCNK2, MYBPC2, RUNX2, TTN, MAMDC2, NQO1, MEOX2, STEAP4, ZNF521, ARL10, LAMA1, NUDT14, FNDC5, AOX1, ITGA7, SMPX, PURB, MYH8, VASH1, HOXC4, HEY1, SH2D6, DOK7, EGLN3, RANBP17, PBXIP1, LAMB3, TAS1R1, SRL, SPESP1, PER2, HLA-B, TRIM72, IGFBPL1, BOC, KCNQ4, USP2, SMOC1, FAXDC2, OLFML2A, ADORA1, PTPRU, PLEKHA6, NPNT, NPR3, SRPK3, SERPINA5, PPFIA4, GHR, STAC3, MYOM3, HOXC11, CLDN5, TMT1B, RAB15, PENK, SLC6A6, FAM174B, FAM110B, PRRX2, PTPRE, HS6ST2, LDB3, ISLR, RBM24, POSTN, SYTL2, CDH15, PTGDS, GLI2, CCDC8, SH2D5, COL11A1, TNS3, ALPK3, CSF1, COLEC12, SHF, BAALC, THEMIS2, SERPINF1, MYCL, TOX, SMYD1, ITGA10, CHRNG, MYO1D, TNNC1, MAP3K14, TPPP3, PDK4, ACSM5, P2RX6, MYOD1, IGDCC4, CCNG2, FABP4, PKNOX2, TGIF2, LARGE1, TNFRSF10A, LMOD3, SBSPON, TNFSF15, ZNF555, GUCY1B1, F13A1, RBFOX1, ENO3, TNK2, RRAD, HTRA1, KIF13B, SIX2, MYL4, MMP2, ARRB1, APCDD1, PAG1, INPP4B, DLL1, HTRA3, SLC7A11, MYO18B, MYOG, TTC9, ZIC1, SOX8, CORO6, COL14A1, KLHL41, WNT5A, HOXB7, MYMK, MLKL, TXN, TMEFF2, SPON2, SBK2, TMEM38A, PTGS2, FAM178B, CKM, NLRP1, EMP2, FMO1, CACNA1S, SGCD, ZSWIM4, SALL2, XIRP1, NR3C2, TNNI1, ARHGEF6, SKP2
Column: elife-75521-supp1.xlsx-Table_S7-Gene_symbol

Genes (41): XIRP1, PIK3IP1, MYL4, ITGA7, TCEA3, MUSK, TXNRD1, SYNPO2L, MYL11, CAVIN4, ACTC1, MYH3, ATP2A1, DES, KLHL41, POSTN, HEPH, CAV3, RBM24, ENO3, SMYD1, CHRNA1, ACTA1, CKM, SRL, TRIM72, MYOG, TNNI1, TNNI2, MYMK, IL34, TNNT2, PDGFB, TNNT3, MYOD1, MYBPH, PENK, TNNC1, KCNJ2, CASQ2, PTGIS
Column: elife-75521-supp1.xlsx-Table_S7-Unnamed_6

Paper: PMC9514850
